Paper: PMC12242667
Source: Rummagene, which extracts columns of genes from supplementary tables. Genes are given as human symbols even where the study used another organism, and not in the table's order.

Column: ao5c03278.nxml-4-Abbreviation
Genes (11): APP, FYN, GRM5, MAOA, MAPK14, MAPK8, MTOR, NFE2L2, NFKB1, PTGS2, SIRT1
